Paper: PMC4331807
Source: Rummagene, which extracts columns of genes from supplementary tables. Genes are given as human symbols even where the study used another organism, and not in the table's order.

Column: 1471-2164-16-S3-S4-S2.xls-Sheet1-Low-regulated_Gene
Caption: false discovery rates = 100; del (Value of delta to define cutoff rule) = **2**  Additional file 2  Click here for file
Genes (324): ABCG4 ADAM21 ADAM22 ADAMTS20 ADAMTS6 ADAMTS9 ADGRE3 ADORA3 ADTRP AHCYL2 AMPH AQP2 ART1 ATF7 ATP10B ATP7B ATP8B2 AURKC B4GALNT1 BCL2L14 BEAN1 BTG4 BTN1A1 BTRC C1orf105 C8B CA14 CA7 CAMK1G CASP10 CBL CBLN1 CCR4 CD1A CD207 CD40LG CD80 CD84 CDC5L CDH17 CEP85 CER1 CFAP70 CFAP74 CHAT CHODL CHST4 CLCN5 CLDN17 CLDN9 CLEC4E CLXN CMKLR1 CNKSR2 CNTNAP1 COL11A2 CPA2 CPB2 CRP CSPG5 CXCR1 CYP1A2 CYP2A7 CYP2B6 CYP2C19 CYP4A11 DEFA6 DLK2 DNAH3 DNAH6 DNAH7 DNAI4 DNM3 DOK5 DPF3 DRP2 EDAR EFR3B ELAVL2 ELSPBP1 ENTREP1 ERCC8 ERICH1 ETV1 EYA1 EYA4 F7 FAM120C FAM184A FAXDC2 FBXW10B FOXN2 FPR3 FRAS1 FSCN3 FSHR G6PC2 GABRB1 GAD2 GDF9 GFRA4 GK2 GNG4 GPR176 GPR50 GPR63 GRM6 GSTA1 GSTM5 GTPBP3 GYPB HABP2 HAL HAND1 HECW1 HHIPL2 HOXA11 HSD17B3 HSPB3 HSPB6 HTR1E HTR3B HYAL1 IFNA17 IFNA4 IFNA7 IL1RAPL2 IL22 IL24 IL33R IL5RA INO80D KANSL3 KCNA5 KCNIP1 KCNJ14 KCNMB2 KCNMB4 KCNV1 KCTD20 KIF5A KIR2DL4 KIR3DL1 KIR3DL3 KLRD1 KMO KRT2 KRT35 KYAT1 L1CAM LALBA LCT LECT2 LRRC15 LUZP4 MAGEL2 MAP1LC3C MAPK8 MAS1 MBD5 MBL2 MBTPS2 MEFV MEP1B MID2 MME MT4 MYL4 MYO16 MYOZ3 MYT1L NCR2 NEIL3 NEK11 NHLH1 NKAIN1 NMBR NMNAT2 NOX1 NPHS2 NTRK3 NXPE4 OPHN1 OR10H3 OR12D3 OR1A2 OR1F1 OR1G1 OR2S2 OR5I1 OR6A2 OR7A5 PAX2 PCDHB1 PDCD1LG2 PDE1C PDE6B PDPR PDYN PEAK1 PENK PGLYRP4 PHEX PHOX2B PIGR PIP PKLR PLCB2 PLIN1 PNO1 POLR1G PON1 POU4F2 PPFIA2 PPM1E PRB1 PRODH2 PROZ PRPH PRRG3 PSG2 PSG6 PTH1R PTH2R PTPRJ PYHIN1 RAB26 RAD51D RALYL RARB RECK REN RFPL2 RFPL3 RHD RIC3 RLBP1 RNF24 RPS6KA6 S100G SCD5 SCGN SCLY SCML2 SCN10A SCN3B SCN4A SCN8A SCUBE3 SEC14L5 SECTM1 SEMA6D SH3GL3 SH3TC2 SIGLEC6 SIX2 SLC10A1 SLC11A1 SLC12A3 SLC15A1 SLC17A1 SLC17A3 SLC17A7 SLC18A1 SLC19A3 SLC25A16 SLC30A3 SLC30A4 SLC39A9 SLC4A4 SLC5A1 SLC5A4 SLC5A5 SLC5A7 SLC6A5 SLC7A9 SLN SNCA SNX15 SP4 SPINK2 SPMAP2 SPN SPP2 SRGAP3 SSUH2 SSX2IP STMN4 STUM STXBP6 SYNDIG1 SYT13 SYT2 TAP2 TAS2R13 TAS2R3 TBC1D19 TCTN2 TEX14 THRB TIAM2 TIMP4 TMCC2 TMEM242 TPMT TPSG1 TRPM3 TTLL4 TULP2 UBE2D4 UNC5C WNT16 YBX2 ZC4H2 ZDHHC14 ZFHX4 ZMAT4 ZNF215 ZNF236 ZNF507 ZNF528 ZNF536 ZNF747 ZNF835

Column: 1471-2164-16-S3-S4-S2.xls-Sheet1-Up-regulated_Gene
Caption: false discovery rates = 100; del (Value of delta to define cutoff rule) = **2**  Additional file 2  Click here for file
Genes (36): ACLY AHCY CAMK2N1 CHD8 CKS2 COPG1 EIF6 FADD HNRNPA0 HNRNPAB HNRNPF HSPA9 ILF2 MCM7 NDUFV1 NELFCD NME1 PDIA3 PDIA6 POLD2 PRCC PSMB3 RETREG3 RNASET2 RPN1 SEC31A SF3B2 SHMT2 SLC38A1 SMARCE1 SSRP1 TOX3 TUBB UBA1 USP7 ZMIZ1
